Source: Rummagene, which extracts columns of genes from supplementary tables. Genes are given as human symbols even where the study used another organism, and not in the table's order.

Genes (1328): AHR, MZB1, TBX21, DUSP4, FGD4, S100A11, ZFHX3, CAMK2D, DACH1, PRKAR2B, RAB3C, SELP, CD7, ZC4H2, KIFC3, SAMSN1, CD36, INSR, MAFB, BIRC3, CMTM8, ARHGAP15, NCR3, ARID3A, PPA1, CD79A, HRH2, QPCT, SMIM5, PAX5, CCNB1, GAS7, KLRC4, ABTB2, RAB32, KLRB1, RPS4Y1, HBA1, AK5, CAVIN2, GNG7, ARHGAP24, LRTM3, GLRA3, BACH1, EFHD2, SDK1, DIAPH2, ARHGAP26, MAP3K8, CTSG, TNFSF13B, SULT1A1, ACTN1, DST, NCAM2, HCK, ANXA5, NAIP, CAMK1, TLE5, COXFA4L3, PPM1L, FCRLA, CCL4L2, LYAR, HLA-DQA1, DSCAML1, CATSPER1, ADGRE2, MT-CYB, GPM6A, SDK2, SVIL, DAPP1, CCR9, THBS1, DKK2, PPP1R14A, OXTR, TMEM170B, TCERG1L, ITGA9, CEP112, SPARC, GPC6, TM4SF19, MAML2, LRRK2, GNB4, DMD, KIR3DL2, SBF2, ELAVL4, TMEM163, CREG1, CAPG, MCEMP1, KCNK6, C12orf75, C19orf38, NCS1, AKAP19, JARID2, EPS8, FILIP1L, MNDA, BATF3, NCAM1, RIN2, WWC2, DSE, SLC4A10, DOK3, RALGPS2, MSR1, SHCBP1, FNDC3B, LILRB1, GIMAP7, LINGO2, HJURP, ASGR2, HNMT, RASAL2, PTPRC, ME1, JAM3, GP9, TALDO1, TUBB1, PDGFD, PLPP3, CDKN1A, ID1, SECTM1, IL1B, MYOM2, LDLRAD4, STARD13, PID1, FAM20A, C1orf162, RTN1, STMN1, NID1, RBFOX2, POU4F1, PATJ, LRRD1, L1TD1, RAD51AP1, GZMK, RGL1, FCGR1A, NEFL, ARPC2, EEF1B2, C1QA, NOSIP, KIF2C, CTSS, ACRBP, TMEM178B, OLR1, ZNRF3, CFD, SOX5, NOVA1, PRKCE, PRICKLE1, MATK, BMP6, FABP5, MICAL2, TNFRSF18, ESCO2, FMNL2, CCDC50, CA2, WWOX, LGALS9, CHMP4C, MEIS1, GAB1, NFATC1, CTSD, VSIR, ATF3, BFSP2, FKBP1A, PDLIM1, DNAH8, PLBD1, FYB1, MAL, CD99, GNG11, EPB41L3, ALOX5, CORO1C, MTSS1, SHROOM3, TPPP3, CCNB2, OSBPL11, CD72, PELI2, SLC7A11, CHAD, TEX9, PTMS, ARMH1, ID3, GALNTL6, CCNA2, CD40, MED12L, NAALADL2, CACNA2D3, SELL, MYL9, CDKN1C, IGSF6, SH3RF3, KIR2DL4, NRGN, GMPR, DENND1A, ARHGEF40, SCIMP, CCR1, PARD3B, MSANTD1, NR4A1, HAVCR2, CDC42EP3, S100A12, RNF144B, TEX14, MAGI3, MYL6, ROR2, IRAK3, TOP2A, PYHIN1, ENHO, ANXA2, PMAIP1, RUSC2, DYSF, SOCS3, PRG2, BANK1, SESTD1, P2RX1, DISC1, CNFN, MPEG1, UBE2R2, CD300E, FHIT, MYO1B, LAIR2, ZFAT, CENPW, SLCO3A1, MARCKS, TIGIT, DNM3, HMGB2, SIGLEC7, SAMD3, EFNA5, DGKG, RXRA, ACSL1, SLC25A39, NME1, SIPA1L3, FGFBP2, SPECC1, GLDC, HES7, CPED1, EPHB6, ZNF331, MBOAT7, SIPA1L1, ANK3, SAMD12, FPR1, DDIT4L, NCOA4, ROR1, GLUL, RANBP1, SPRED1, ZC3H12B, WDFY4, TMEM74B, KIF11, ATF5, RASD1, C11orf96, TK1, NAMPT, SGCD, CLMN, RPS20, NCALD, NMUR1, NPIPA3, SLCO4A1, IGFBP7, GSTP1, FXYD2, RAB13, FCN1, MYO1D, HLA-C, CST3, SOX4, ARMC7, RUNX2, SERPINF1, KANK1, CXCR4, LRRC4C, RETREG1, GRIP1, MMD, CREB5, LYPD6B, SLC25A6, JAK2, CD3E, INSL6, PPM1E, EXT1, HMMR, APOD, CD19, NCOR2, CLEC4A, UBE2D1, TPD52, CACNA1B, CDHR4, CDCA2, PTPN3, ACER3, DHFR, SLC6A13, LILRA2, SH3BP2, APOO, NTNG1, IRF7, HMGB1, DOCK5, EMP1, LAG3, ADAM28, PRKCA, LYL1, PHEX, C1orf54, NEDD4L, TCF7L2, SLC1A7, NCOA3, SMOC2, MEF2A, NEXMIF, PBK, ABCA1, MS4A6A, FGFR2, RAB11FIP1, NCF2, CRISPLD2, RBM47, CCR6, FLVCR2, SLC25A37, IFIT3, NIBAN3, TTLL10, GADD45G, STX11, HELLS, IL10, SEC14L3, PRKN, TTYH3, ANKRD30B, TREM1, SPINK2, NYAP2, RHOB, IER2, LRRIQ1, CA3, JUNB, CLIC1, KIF4A, KCNH8, GREM2, EMID1, RNF24, CYFIP1, SPOCK1, QKI, UBE2E2, CDR2L, PTPRG, SLC8A1, SLC24A4, CARMIL1, SELENOP, HLA-DOB, CD83, GRIK4, LGR4, MAP3K7CL, STX7, IL7, CUX1, IMMP2L, PLSCR1, PASK, CXCR3, ADGRG1, CNTNAP2, RGS7, MPP1, PAPSS2, CPA6, ZNF385A, EPB41L2, HEMGN, KCNQ5, CTSB, IFI6, CD74, IL12RB2, KLF6, PAWR, MCM10, TIAM1, MGST1, PPP2R2B, RASSF4, IFITM1, CD9, PSAP, IL6R, CHI3L2, CDA, TRAT1, UGCG, RBPJ, NRCAM, S100A8, BEX3, PIP5K1B, SLC13A4, FBP1, PRDM5, ARPC1B, SYTL5, DUSP2, ORC6, GZMB, SNCA, RGS10, EVI5, CD27, FGD1, FGF18, CLEC12A, RNASE2, JADE3, EREG, PARM1, HPGD, FOXO3, ADGRB3, CR1, HDAC9, DPYSL2, ATG7, ID2, RHOBTB3, DAB2IP, CDKN3, PPP1R36, PPBP, ST6GALNAC3, AIRE, RBBP8, ADK, SYTL3, SULF2, LCP1, CCR10, EMILIN2, LDB2, CSNK2A3, ARHGEF28, KAZN, NRG1, GBP1, PYGL, KYNU, HLA-DRB5, KIF26A, OSBPL10, TPX2, AQP3, LRRC25, FCRL5, FOXJ1, ADGRE1, CKB, NEFM, BUB1, HINT1, CTBP2, TBX1, ALCAM, PLAAT2, JAML, C12orf57, GZMM, SGK1, POU2F2, PRSS23, KLRD1, TLR4, CLIC2, CLNK, PRAG1, TKT, HLA-DQB1, AP1S2, ABCC3, RBP7, CST7, PCDHGB6, LYN, PLEKHG1, KLF4, MT-CO1, BNC2, NRIP1, MAD2L1, MEGF9, CEBPD, TLE1, MAP3K1, STAT1, STPG2, CKAP2L, JUND, GCM1, SKA1, CD37, CDC42BPA, ENTPD1, DOCK4, PCDH9, CD163, SIGLEC10, CERS6, NEIL1, RBMS3, CDO1, PCNA, AURKB, TNFAIP2, PDE7B, BCL6, FAM111B, EAF2, PPP4R4, VMO1, HSPD1, FKBP11, CHL1, TSHR, TET2, EVI2A, LPCAT2, CAV1, MYO3B, FCGR2A, CLIP2, IL17C, C8G, SLCO4C1, COTL1, EVL, UTS2, TRIM58, PRKCH, CDCA8, IL3RA, SLC4A4, TFEC, MT-ND4L, TNFSF10, UBE2J1, RNF157, MAP1A, HBA2, SLC11A1, RORA, DAB1, SAXO2, CEBPB, GLT1D1, PLD4, SERPINA1, MN1, BOK, NCAPG, RASGRP3, ANXA1, ADAP2, KIF21A, FOXP3, RAC1, HOPX, PLAUR, IFIT2, CTSH, NAP1L1, ICOS, CACNB4, HLA-DQA2, CLEC1B, APOBEC3A, GZMA, ZNF804A, GPAT3, OSBP2, COL24A1, ANKS1B, ABCB1, SEMA3A, OSBPL6, AFF3, CTSZ, HIF1A, HVCN1, GRK3, MB21D2, AGFG1, CATSPERQ, GGA2, NIBAN1, SPEF1, GMNN, INPP5A, CEP78, IKZF2, ATP11A, MEIKIN, CCDC88A, HSP90B1, SLC22A15, FRMPD3, AOAH, SLC29A4, MYADM, COL19A1, ENKUR, LST1, ADAM12, PGD, KLF10, KLHL4, CD14, HACD1, HBQ1, TXK, SH3RF1, RORB, CDC6, PCSK5, F5, NT5C3A, PLA2G4A, CLVS1, GRM4, CCL4, PRF1, EPHX4, CDCA3, FCHSD2, MYO1E, FLT3, JCHAIN, SYNM, PILRA, APP, CD8B, RAB31, PCLAF, KLRG1, SIRPA, PLXNC1, CD300LF, PBX1, SAMHD1, CSF2RA, EBF1, PTGER3, KIR2DL3, CTSW, ITGB2, TNFRSF4, RUBCNL, CPM, SAMD4A, PDE3B, A2M, LILRB3, ADTRP, AUTS2, TRPA1, NFKBIZ, PLEK, RASSF6, FMN1, CDS1, DPYD, NEK2, SIRPB1, CCSER1, GNLY, ABCB9, LYZ, TGFBR3, AIM2, C9orf57, ZNF683, LY96, CD55, RGS2, VAMP5, BIK, TBXAS1, PLXDC2, JUN, NETO1, MAF, LRRN2, ITGB1, CSGALNACT1, ESM1, AKR1C3, IL2RA, SPOCK3, NEGR1, ANKRD9, MS4A1, MOB3B, ANKRD7, S100Z, BTG2, SHTN1, BASP1, IRF4, CD70, SGMS2, PF4, P2RX5, FRMD4B, ZSWIM6, STK3, ST8SIA1, LMO2, SYK, RASL11B, THEMIS, AKAP6, CMSS1, KLRK1, TRIB1, BRI3, ACOT6, ZWINT, ALAS2, TYROBP, ANTXR2, IFNGR2, ACSM3, NCAPG2, CD247, NLRP3, TCF4, FOLR3, MGLL, SYT1, RAC2, KCNK7, RGS18, DENND5B, DOCK3, BIRC5, NAPSA, KLRC3, TP63, LGALS1, SMC2, STIL, CPNE8, SPTLC2, RETN, MCC, HBZ, CPA5, ABLIM1, DERL3, CD200, CDC25C, FGR, RFX4, ST3GAL6, MED13L, LEF1, KLHL14, GINS2, ABCA6, CENPU, FKBP5, SLC31A2, RUFY1, CENPE, FCRL1, PCDHB9, SLC35F3, PACRG, C19orf84, RNF130, WDFY2, TBC1D8, ARID5B, MBNL1, CCNG2, HMGB3, IL2RG, SCGB3A1, ADAM23, PPM1F, BCL2A1, ITSN1, IFI27, KIF15, NPW, NUP214, SH2D2A, HLA-DPB1, CXXC5, DIAPH3, EIF5AL1, PVALB, HLA-DRB1, NPC2, PLXNA4, SYTL2, EGR1, RASGEF1B, MACC1, E2F5, SAT1, BUB1B, SNX8, CD8A, CSF1R, ATP8B4, MME, HLA-DMB, RCAN3, B3GNT7, GNS, RGS1, IFI30, BICC1, GEN1, BCL7A, LGALS3, BAZ2B, C5AR1, GALNT14, ORM1, GAPT, IRF8, PELI1, SNX22, JSRP1, NHSL1, HERC5, TIMP2, LY86, LYST, HLA-DPA1, ZBTB16, ESR1, MS4A4E, LAYN, CLEC4E, TENT5A, KDM1B, SNTG2, CD22, CDK14, LARGE1, PLCB1, OGFRL1, DENND5A, DAPK1, RTN3, CLSPN, PAX2, VCAN, NUSAP1, ADAM19, BRIP1, NRP1, BCL2, RAMP1, MT-ND5, KLF2, TCL1A, ZMYND10, CHST2, BCL11A, SLC2A5, SORCS3, RNF212B, SPI1, PLAGL1, CYSLTR1, HES4, SCN1B, CAV2, CCR7, NAAA, CSTA, SH3RF2, TLR2, TNFRSF13C, LILRA1, SMPD3, COL6A2, AURKA, PYCARD, TYRO3, SPON2, PTAFR, APLP2, MYOF, TYMS, MARCO, AP1S3, PCDHGA7, FOXP1, RBFOX3, PRAM1, UST, TMEM176A, LILRB2, LCN8, HBB, DNMBP, CMTM5, DYTN, ANPEP, CXCR6, IER3, MT-ND3, FCGR3A, NKG7, NUF2, CCNE1, RRM2, C19orf33, E2F2, STRBP, TTC28, ITM2A, LILRB4, KHDRBS2, ADAMTS17, SUGCT, SESN3, NFKBIA, PAK1, IFIT1, SLC43A2, MCTP1, GASK1B, FAM110C, NUMB, CDC45, SSR4, E2F1, KCNJ10, STEAP4, NFE2, NOTCH2, ITGA2B, CTNND1, RCOR1, CMIP, LILRA5, CD160, NCF1, ANK2, CYBB, BLVRB, MEF2C, CD4, CLEC7A, TNFAIP6, DPH6, IL13RA1, ZNF438, SLC25A5, XCL2, COLQ, SLC40A1, ACTG1, CRTAP, LIMS1, CX3CR1, CDCA7, S100B, DLG2, MAGI2, PAG1, NPHS1, MRLN, LILRA6, MT2A, CHST15, CYP46A1, DUSP6, TOX2, SLC7A7, PTPN13, EHD2, NCR1, RNASE6, KIRREL3, XCL1, MERTK, HLA-DRA, SLC14A1, MCTP2, PKIB, CD3G, DLEU7, UBE2T, TUBB, RHOXF1, ITM2C, RBM20, BID, SMCO4, ERVMER34-1, CD44, C5AR2, YBX3, NRXN1, JDP2, CD93, ZNF703, TIMP1, CD68, KIF26B, MGAT4C, MRC1, MCM4, FGL2, ARPC3, BLK, TPTE2, DLGAP1, CLIC3, SNED1, SLC44A1, CRTAM, CDK1, TENT5C, CD79B, LIMK2, FOXD1, CTTN, MT-ND6, AGAP1, AGBL4, JAZF1, KLRC1, ERICH3, GNG4, RPS29, PTPRM, S100P, TSHZ2, DUOXA1, TAFA2, LRMDA, CAMK4, MELK, MBOAT2, CD38, CTLA4, IRS2, BACH2, GCA, MAP7D2, FAM131C, TROAP, ADGRG3, PLXNB2, SYCP2L, IDO1, ATP6V1A, PZP, FGD2, CADM1, CXCL8, LDHB, PDGFA, IL17RB, PTGDR, ARHGAP42, ACVR2A, BACE2, MAP3K20, RP1L1, PKIG, FCRL3, CD34, MXD1, ARHGAP6, PHACTR1, FAAH2, TPM2, LRP1B, CKS2, RAD51, ANO6, ETV6, KIF13A, GTSE1, CTSL, MYO1F, TUBB4B, GPBAR1, COCH, NR4A2, DSCC1, ZEB2, TLL2, L3MBTL4, SH2D1B, KRT1, LGALSL, ST8SIA6, PTPRR, KIFC1, PALD1, RPL23, UHRF1, SH3PXD2B, PAM, RHOC, VNN1, GNGT1, TNIP3, CSF3R, CPVL, GLI3, F13A1, ADM, PTK2, DRD3, MAML3, TRPS1, HEY2, EDA, LACTB, YES1, KIR3DL1, TCF7, YWHAH, TBC1D9, S100A10, WDFY3, LSP1, PDE4B, SLC24A3, PSTPIP2, HLA-DMA, ARRB1, CEP55, FN1, ASAP1, EMP3, PLCL1, CD69, CCBE1, SCN9A, IL2RB, IL26, GAB2, SNX30, DNAJB1, KCNK13, KIR2DL1, PTGDS, SEL1L3, CALR, TKTL1, PPARG, SERINC5, GLCCI1, CKAP4, KNL1, CENPP, PDE4D, PTPRS, RNASET2, MMRN2, RASGRF2, ASPM, SYNGR1, SEZ6L, TOX, SNX9, HIPK4, RFX2, DUT, SEMA5A, CXCL3, ISG20, CMC1, IGF2BP2, VMP1, CENPF, TNFRSF1B, SNX10, CYP27A1, RPL22L1, RANBP17, RASSF2, TTN, ILDR2, CENPM, DEPDC1B, LGALS2, GADD45B, LRRFIP1, CUX2, CLDN4, ESAM, DTHD1, THRB, PDE3A, XKR4, YBX1, ITGAX, DAAM1, PIF1, CDT1, TSPAN13, IFITM3, CFP, CCR2, ITGAM, MCM2, OSCAR, PNOC, FRY, ZP3, NEXN, STXBP2, CCL5, FCRL2, CPPED1, LRP1, SGO1, KLRF1, HIP1, KCNE4, TMEM17, TUBA1A, UBASH3B, SPC24, DDIT4, SASH1, PGRMC1, SORBS2, EOMES, HMOX1, PLPP5, PECAM1, PCBP3, TNFRSF13B, FOSB, CHODL, PRDM16, APBA1, RIMKLA, PEG10, GNAQ, MS4A4A, DTL, CFAP73, SLC2A9, SERPINE1, ZFP36L2
Column: mmc3.xlsx-28-MAITcells_vsSCs-Unnamed_1

Genes (475): UBE2D3, GABARAP, RAB39A, SIRT6, VPS35, CUL4A, ACVR2B, PXN, RAB33B, ABCA2, DAPK3, HDAC10, SQSTM1, NFKB1, RAB1B, ATF2, USP8, LGMN, SIRT1, RFX1, NME4, HYAL2, HIF1A, DAB2, TRAF6, MAPK8, RAB4A, RAB7A, TSPAN1, BIRC5, NEU1, FBXO7, NCSTN, VPS18, ATP6V1H, ROCK1, PRCP, PPARGC1B, HSPA1A, ATP6V1G1, CUL5, PIK3AP1, GNS, ATF5, YY1, ATG16L1, RAB25, NAGLU, ULK2, PPP2R2A, OPA1, ATG9B, CTSF, PRDX5, WIPI2, IRGM, HDAC1, GLA, TFEB, TFEC, TOMM7, RNF185, RILPL1, STK38, CPQ, CUL4B, PSEN1, MUL1, TBC1D15, SIAH3, SLAMF1, WIPI1, GUSB, RUFY4, ATG4C, CREB1, ATG9A, RNF2, JUNB, MAP1LC3B2, TCIRG1, CD1E, LRBA, SIDT2, FEZ1, MIEF2, MITF, CLCN6, DNM1L, ARSB, NEU4, EPG5, NBR1, EPDR1, GAA, ALPK2, ATP6V0C, PCM1, CAPN1, ATP6V1G3, SREBF2, HTRA2, VMP1, IDUA, USP7, VPS11, SLC38A9, RELB, ATF3, IDS, AP3B1, STK39, EPAS1, USP11, RARA, HDAC6, HPSE, TM9SF1, ATP6V0A1, PMAIP1, ATG7, PIM2, HEY2, FOXO6, EGR1, CAPNS1, ATP6V1B2, BCL2, SKAP1, NFE2L2, AMBRA1, ABL2, VPS41, FIS1, GALC, TSKS, BCL2L13, FOXO3, RAB32, SCPEP1, HEXA, TMEM9, RAB8A, FOS, SLC29A3, FUCA1, MAP1LC3B, NEK9, PPT2, HYAL3, GPR137B, TFE3, FOXO1, RAB3GAP1, CLCN7, USP16, PLBD2, CHKA, CTSL, WNK1, MAPK14, ATF6, ATP6AP1, SLC15A3, ACP5, SRC, CHID1, AGA, MAP1LC3A, ATP6V1D, SNAP29, RELA, RAB5B, HPS4, EIF2A, ITM2C, FUNDC1, CAPN2, SLC36A1, ATP6AP2, RAB34, HEXB, ATG4B, RILP, KEAP1, DNASE2, TIE1, PINK1, PRKCE, NFE2L1, BCL10, VMA21, MIEF1, LAMP2, ABCA5, GLYCTK, BIRC6, CTSD, UBE2D2, CLN5, ULK3, RAB14, CTSK, VPS16, ATG2A, ATP6V1C2, EVA1A, ZFYVE1, MT3, GORASP2, RAB1A, ATP6V1E2, GM2A, GABARAPL2, BAG4, CST3, TMEM59, RHOQ, ATP6V1G2, GGH, KCNE1, RAB9A, STAT3, RAB27A, ATG13, TBK1, TRIM13, CSTB, CCZ1, NIPSNAP1, PPT1, VAMP7, PPARA, ARL8A, NRBP2, ATP6V1C1, NIPSNAP2, WAS, FNBP1, TPCN1, ARSD, PRDX6, ABCB9, ESR2, MYC, USP15, SIRT5, U2AF1, SUPT20H, ATP6V0B, PRKACA, ACP2, GALNS, WDR45B, MFSD8, AP1G1, PRKDC, DOC2A, OPTN, WDR45, NRF1, CD1B, MARK4, TPCN2, SIRT3, ATP13A2, DYNLL1, RAB20, MAP3K1, CDC42SE2, RAB23, YKT6, RAB24, MAPK1, ATP6V1E1, UBE2L3, NACC1, TRIM23, WAC, DGKB, NEDD4, ATP6V1A, ADA, TPP1, ZKSCAN3, ATG2B, SP1, BCL2L1, CRTC2, LMBRD1, SPHK2, SLC11A2, BNIP3L, CALCOCO2, XBP1, PCYOX1, TP53, GOLGA2, SIRT7, ATG4A, MCOLN3, HGSNAT, ATP6V0D1, RAB4B, SESN2, NAGA, RAB11B, STAT1, LAMTOR1, CAST, RAB11A, VCP, GLB1, PEBP4, CTNS, CUL3, ULK1, FOXO4, LAMP3, MFF, MAPK3, ATF4, SLC17A5, STARD3, CTSZ, CTSS, NUAK1, ATG12, HMGB1, CLCN5, CISD2, DRAM1, IFI30, HSF1, ZNRF1, CTBS, ATP6V1F, RAB5C, CHIT1, CTSB, CTSO, MEF2A, PICALM, TGM2, RNASET2, RHEB, RAB8B, SCARB2, SIRT2, IKBKB, HSPA1L, HPS1, HERC1, RNF13, ATG14, FNIP1, MAN2B2, BECN1, LIMK1, SGSH, CTSG, EGF, RB1CC1, PHB2, GABARAPL1, MYO6, LIPA, RAB18, MCL1, ZNF746, UCP2, HCK, WDR48, VAMP3, SPATA18, STUB1, DAPK1, ZEB1, VPS39, TMEM192, MST1, DRAM2, PPARG, MYO7A, CTSC, LMX1B, SMPD1, TBC1D17, EI24, JUN, CBL, CLK2, SIRT4, LRPPRC, ZNRF2, ATG10, ARL8B, MFN2, HYAL1, CLK3, SREBF1, BNIP3, AK7, PI4K2A, CLCN3, UVRAG, TAX1BP1, DDIT3, STX17, CLN3, PSEN2, UNC93B1, CYBB, ATG5, CEBPB, CD68, STX7, CTSH, PDCD6IP, BDNF, MFN1, ATP6V0E2, ARSG, MTDH, SCOC, LY6G5B, USP35, VTI1A, MCOLN1, BAG3, PIK3R4, VPS33A, FLCN, UBE2N, RAMP3, SMURF1, ITPR3, ATG16L2, USP30, RAB5A, DAPK2, E2F1, C9orf72, SIAE, LAMP1, PARK7, CTSA, TLR4, LITAF, SH3GLB1, ASAH1, PAQR3, WDFY3, HDAC2, MAN2B1, TECPR1, NPC1, MANBA, NEDD4L, STS, USP25, CLN6, PIK3C3, IRF1, USP10, ATG3, NPC2, ABL1, ATP6V0A2, TNFAIP3, PLD1, TP53INP1, DNAJC5, ATG4D, ATP6V0E1
Column: mmc4.xlsx-Table_S10-Unnamed_1

Genes (898): SPECC1, SMOC2, ID1, NRGN, HBA1, SPRED1, HLA-DQB1, NAP1L1, RTN1, IER3, HVCN1, SIRPA, MAP7D2, FCGR3B, GADD45G, GRINA, KIF23, PRDX1, SERINC5, SHISA8, PAGE5, HSPD1, PRLR, FOXJ1, WWC2, ACOT11, NOVA1, AHR, CRTAP, KCNQ5, NPHS1, HLA-DMA, DPYSL2, OSBPL10, GHSR, CLU, JADE3, EGR3, HBG2, PTK7, PAG1, ACVR1C, PIF1, SLC43A2, SLC4A10, ITGA2B, CDCA3, TIMD4, SSPN, ANP32B, L3MBTL4, MEX3B, KANK1, TNFRSF17, CPED1, L1TD1, F13A1, DOCK4, SAMHD1, FCRLA, TNFRSF13C, ADGRB3, THBS1, KIFC1, RAB32, HBD, CALCRL, SLC2A9, PLXDC2, C19orf33, SLC31A2, SORCS3, GNS, AP1S3, GLT1D1, CLEC4C, CPM, CCR2, ENPP1, SESN3, CTTN, TNFRSF4, CKAP4, BUB1, RUNX2, MYOF, RGCC, PPA1, PPM1J, FAM111B, NEK2, TEX9, CD163, SLC38A11, FFAR1, EGR1, CDT1, EREG, SERPINE1, GINS2, PNOC, POU3F1, CTSL, SLC16A12, GEN1, SIRPB1, FCRL2, COL19A1, TOX2, LTBR, ZNF331, CLVS1, BANK1, CTSB, AURKB, APBA1, CSF2RB, CD24, TUBB, ALDH1A1, IRF7, CDS1, LRP1, RRM1, MIMS2, KCNE4, RORB, RGL1, GPM6A, MTMR11, LPCAT2, LAMP5, TBC1D8, PARD3B, CNTNAP2, SLC7A11, TUBB4B, MS4A4E, XCL1, CYTL1, GRIP1, PPP1R15A, KCNK6, C5AR1, SCN3A, CD93, TMEM178B, KCTD12, GP9, ZNF703, ADAMTS6, LRP12, KCNIP4, PTGDS, CD59, SPOCK1, RASGRF2, SEC14L3, TUBA1A, IL10, GZMB, GSTK1, STARD13, HBB, CLEC4A, HBQ1, CENPF, ME1, IRAK3, DMD, KCNJ3, NEFL, LCN8, GADD45B, MKI67, CD27, CXCL13, ISG15, KLHL4, FOLR3, HMGB2, LILRB4, FAM221B, MAL, CRISPLD2, DRD4, ZNF608, AQP3, ROR2, SLC9C1, ADAMTS17, SCN1B, SVIL, VAMP5, BCL7A, STK33, RAN, SLC35F3, CNTLN, PID1, SCN9A, PLAUR, SPOCK3, AQP9, BMP3, KHDRBS2, CD200, FMN1, APOD, KCNE3, BTNL9, CREG1, SLC6A13, LRMDA, DENND5A, PF4, HEMGN, POU6F2, RPS4Y1, TMIGD2, MAP1A, AREG, MYOM2, TNFSF13B, THEM5, LILRB2, SGMS2, PCSK6, NCOR2, TSPAN13, TNFRSF13B, BRIP1, DMXL2, ACOT6, CPA6, BATF3, HMGB3, UBE2D1, HLA-DPA1, TALDO1, CTSA, CENPM, TNFAIP3, PASK, RGS7, SEMA3A, RNF144B, MAGI3, BRI3, CACNA2D3, C9orf72, CDCA8, KLHL14, MN1, NOSIP, MYADM, CXCL16, SH3RF3, CST7, THRB, SDC3, RGS13, TIGIT, BCL2A1, MB21D2, FCRL1, ZNF385A, PGD, MAD2L1, CKS2, DAB2, MX1, SEMA5A, VPREB3, BUB1B, IFIT1B, S100B, ADGRE2, MFHAS1, IFIT3, AKAP6, CLDN4, ADAM28, IDO1, ALCAM, G0S2, HLA-DRA, NFE2, TXK, MEF2C, IFI44L, AIFM3, BACE2, ADGRE1, SIRPB2, HLF, SEL1L3, CAV1, BAMBI, MAFB, SAMD12, PACRG, CHODL, TLR4, CCL4L2, CD72, CD1D, NCKAP5, MS4A1, PARM1, RBP7, FANK1, MYCT1, SLC22A31, CUX2, TP73, MEIKIN, LILRA2, SDCBP, GZMA, GPRC5D, IL7, PRDM16, RBMS3, TRPA1, SWAP70, MS4A4A, FANCC, CNST, KNL1, MMP9, CCNB2, CERS6, MYL4, SECTM1, PLSCR1, RGS10, ZMIZ1, HMGA1, MYC, ZC4H2, CDH23, NHSL1, HRK, TNFAIP2, TTYH3, IRS2, SETBP1, NAALADL2, CCR9, RALGPS2, BCL11A, UBE2S, HLA-DQA2, SLC4A1, HPGDS, TNFRSF18, PIM2, SH3BP4, ROR1, CRIP2, HPGD, PCNA, CSTB, EGR2, SASH1, TCF7, DTX1, INPP4B, CD180, IFITM3, IGDCC4, CD33, PAPSS2, STX11, TMEM176B, IFI6, FUT7, HES7, HOXA9, CYP1B1, NKG7, TCL1B, TPPP3, RHEX, FCER1A, PDIA4, LCN2, CD300LF, CSF2RA, LGALS9, SLC16A10, ANK3, RFX2, MGAT4C, FOS, QPCT, BLNK, SKA3, NLGN4X, CAMK1, SPATA6, FOXD1, GCM1, ZWINT, P2RY13, RANBP1, PLA2G4A, CMTM8, MED12L, DNMT3B, ST8SIA1, PAX5, PPBP, SERPINA1, TSHZ2, PRKCA, FKBP11, LARGE1, CFP, LIMS1, MT1E, GNAQ, CFD, FAAH2, CTSG, GNG3, CD79B, MACROD2, IL7R, GPBAR1, P2RX5, SYT1, CKB, CDH4, FAM110A, RASSF2, IL3RA, SLC45A3, C1orf116, JUND, PRF1, MSR1, PLCL1, IER5, ADA2, FCGR1A, WDFY4, GSN, SOX5, C1orf54, LAPTM4B, SGK1, RASD1, NEBL, CHMP4C, STMN1, HLA-DRB1, ASF1B, BNIP3L, SLC2A3, DAPK1, ERICH3, ZBTB32, EPB41L2, ADAM23, STAT1, EDA, CD28, CLEC12A, SMPD3, TMEM40, PKM, PDE3A, GPR183, THEMIS, MXD3, RNASE2, IGF1R, SLC25A39, PCDH9, MYO3B, NR4A2, ARHGAP42, HLA-DQA1, ZNF804A, SPTSSB, RCAN3, TRIO, TMEM54, GNG7, KLF10, ICAM5, TIMP2, ARHGAP24, CLEC10A, RASSF6, ZYX, LTBP1, C12orf57, EPS8, SHTN1, TCEAL9, ANPEP, WDR49, KLF4, PTAFR, CHN1, ABCB9, TRAT1, LDLRAD3, ARRB1, PCSK5, PPP1R14B, BTG2, CTNNAL1, GZMH, POU2AF1, CD22, ACVR2A, TGFBI, PDGFC, ANXA3, ALAS2, COCH, TIAM1, JAM3, DST, AARD, SPIB, ICAM4, VSTM2B, GSTO1, PTGIR, ADGRA3, E2F2, HLA-DPB1, CSGALNACT1, PPP4R4, PVALB, TPM2, JAML, C19orf84, PLXNA4, RTKN2, DDIT4, KCNQ3, PDLIM1, ZP3, DENND5B, EBF1, CAMK4, RGS18, PPM1E, BLK, CCL3, HNMT, CPNE5, SNX9, SULT1A1, HLA-DOB, SHROOM3, RIN2, PEG10, MAML2, FCGR2B, KCNMA1, CSF1R, TMEM170B, PHF19, CDKN3, IL1B, SPINT2, NTNG1, WDFY3, MCM4, APBA2, PRAM1, HDC, CXCL2, COBLL1, CDK6, EPB41L3, LTB, CKS1B, WWOX, PTPN13, KIR2DL4, SPC24, TREM1, SPINK2, LMO2, CORO2B, TREML1, FHIT, E2F1, MCTP1, DAPK2, KIR3DL1, LDHB, C5AR2, SLC24A4, CD300E, RAPGEF5, CLDN5, CCBE1, RASGRP3, CCR7, OAS1, PACSIN1, SMCO4, RXRA, LGR4, CCR1, IGF2BP2, LRRC4C, GNLY, EMP1, ZFAND5, ANK2, AIRE, KIR3DL2, CD70, HES4, NCOA4, NETO1, VSIR, FKBP5, PAK1, KAZN, CD3D, MYL9, RNF220, CDK14, PPP1R17, DIRAS1, AIM2, CYFIP1, NELL2, TCHH, PROC, BCL11B, SORBS2, CCL5, ABCC3, LEF1, HLA-DMB, GIMAP7, PLK1, NRP1, BNC2, RNF24, GASK1B, PATJ, MAP2, F5, HACD1, IL1R2, CPVL, CCL23, NLRP3, SOX4, CXCL3, CRPPA, GADD45A, CFAP73, OLIG1, FXYD2, HOXA7, MEIS1, AK5, CD1C, APP, DKK2, MCM7, LY96, PYCR1, MACC1, MPP1, ACSM3, CD3G, GLRA3, PBK, PAWR, MS4A7, FKBP1A, DNMBP, GNG11, NRIP1, UBE2T, BIK, BCAS1, CREB5, CCSER1, APOO, GBP1, BEX3, CLEC4E, COXFA4L3, LILRA5, FCGRT, IFIT1, CDKN1A, CXCL8, SMIM24, CD4, RHOB, IL17RA, PKIG, PRKD1, GALNT14, TIMP1, CDC20, PLXNB2, SDS, CCDC34, GALNTL6, FOSB, MARCKSL1, MAGI2, SLC8A1, CD68, FCER2, CLEC7A, SKA1, VMO1, LMNA, C19orf38, NFKBIZ, FILIP1L, CENPA, TMTC1, GFI1B, ATP6V1B2, XCL2, AURKA, CLNK, STRBP, NIBAN3, FBN2, FGFBP2, STRADB, SNTG2, PKIB, LINGO2, ARG1, DNAJB1, IL6R, CDHR4, IGSF6, DTL, PDGFD, PLEKHG1, RBFOX2, SERPINF1, MLLT3, RUSC2, PYCARD, PGRMC1, NAGK, HBZ, CCR10, DGKI, IGSF10, INHBA, SMC2, TCL1A, PTGS2, PPP2R2B, AFF3, TLR2, MYB, PPT1, TTC28, TYMS, AUTS2, KRT1, TPTE2, PLS1, GTSE1, SGCD, LGALSL, ETS2, CD69, LRRN2, CD79A, SLC40A1, SYN3, HIPK4, PPP1R14A, CAV2, HMOX1, CDC25C, DIPK2B, CYP46A1, MARCO, TNFAIP6, PLPP3, DSE, RGS1, SORT1, SEZ6L, PLP2, LEPROTL1, LST1, APOBEC3A, TBC1D4, LDLR, SELL, NME1, FOXP3, CASK, OSCAR, SERPINB2, CYP27A1, MCL1, CNTNAP3, TUBB6, CDKN1C, P2RX1, ITM2C, FCRL5, SCGB3A1, EVI2A, PPM1H, LGALS2, PRKAR2B, NCAM1, NR4A1, HMGA2, CDO1, RRAS, LILRB3, LAP3, COL24A1, PDZK1IP1, SPTBN4, LRP1B, AIFM1, ACTN1, RIMS2, IKZF2, CEP55, TNFSF10, GPAT3, GNAI1, ACY3, DUT, TMEM176A, SMIM5, FBP1, ADM, RNF157, PADI4, MX2, TKT, DHFR, XIRP2, TKTL1, EMILIN2, CENPW, CMTM5, LILRA1, AIF1, PDE3B, LRRC25, SPRY1, LDLRAD4, CD19, AGAP1, S100Z, AQP10, EIF5AL1, RUBCNL, CHAD, IL2RA, C1orf162, NCS1, ASGR1, NRCAM, ZMAT4, ORM1, XKR4, ABTB2, ATF5, MGST2, FYB1, NCAM2, KIR2DL3, TLR10, HRH2, ITSN1, SDF2L1, LGALS3, KIR2DL1, SGO1, SH3RF1, RTN3
Column: mmc5.xlsx-DEG_M116_vs_NSC-Unnamed_1; mmc5.xlsx-DEG_M116_vs_SC-Unnamed_1

Genes (7): RFX5, SOX2, RELA, NFKB1, ZNF263, PAX5, FOXA1
Column: mmc5.xlsx-TF_M116_vs_NSC-Unnamed_1

Genes (21): NFKB1, GATA3, GATA1, SOX2, GATA2, TFAP2C, TAL1, PDX1, IRF1, FOXP1, SOX11, FOXA1, STAT2, ETS1, SP1, STAT1, TCF4, ZNF263, MAFF, CTCF, MITF
Column: mmc5.xlsx-TF_M116_vs_SC-Unnamed_1

Genes (214): FN1, COG6, FER1L5, DYNC1I2, KRT9, C1RL, UQCRC2, RAB13, MRPS34, ARMC10, BLTP1, TUT7, LRRC47, HSD3B1, HABP2, VARS1, CCZ1B, THBS1, CD55, ITIH1, S100A11, CPB2, SUB1, PEG3, NCK2, CLIC2, GIT2, RAB8A, SERPINF2, CLU, BBS7, CTSC, TRAK1, CCDC88C, RPS13, APOE, ABHD11, SAA2, RPRD2, VPS54, HNRNPA2B1, TALDO1, CFP, SSX3, NOTCH4, RPS6, OBSCN, RIF1, NAA38, COX5A, ASCC3, AMPD3, NISCH, RGS3, RBM25, CFAP74, CFHR3, TBC1D2, BAZ1A, PRKCSH, HNRNPAB, H2AZ1, F10, EIF3I, LIMCH1, TTC28, GABARAPL2, CPN1, USP54, RPL12, SERPINA3, ECM1, NDUFB11, MARVELD3, CFHR5, RRM1, CSMD2, FGG, SNRPD1, APOH, DNAH1, RPL21, SNAP91, SLC12A4, CPT1A, SACK1G, SDHAF3, MANEAL, PDIA3, TLN1, TARDBP, EIF4A3, NOP9, SLIT3, PON3, THBS4, SAA1, GNAT2, FABP5, CD74, VPS13B, PRSS3, MEPE, STK26, PTPRO, ANKAR, TIAM2, CFL1, SAA4, CFI, CLTC, PRELID2, MYOF, AP1S1, F13A1, MED23, COPS5, CFB, SOAT1, RIMS2, CHP1, ANKS1B, C8G, TP63, RRP1B, FGA, ANKRD36, ZNF92, DPPA2, CASP1, APOD, C6orf132, NARS1, HBA1, DIS3, CDK5RAP2, HYDIN, RPL37A, ACSL3, EFCAB6, ADH1A, KLKB1, EIF2S1, PLG, NDUFB4, SYNE2, PSMA3, KRT81, PPP2CB, PLEKHG4, TINAG, CRACR2B, SNRPB2, PAICS, NRG2, ZSCAN9, SUMO3, HSPA8, AP2B1, ANXA2, F12, ALKBH8, CD44, NUTF2, TP53, LGALS3BP, ANXA1, ADAMTS6, ATAD5, SYNCRIP, EFEMP1, ANXA5, SERHL2, C5, ALG13, VWF, CP, AKR1B1, PGRMC2, IQSEC2, APOM, DHX15, RPL27, MLH3, APOC3, COMP, CPN2, KNG1, HSPA14, CFD, MAP3K21, SDHB, CHFR, SERPINA1, DNAH9, WASF2, COMMD3, APC, AFM, PLS1, PLAA, B2M, HBB, EFTUD2, ORM1, FAM171B, ACTC1, PDE4DIP, KLC4, ANK2, ADAMTS17, RBM26, CEP290, DHX9
Column: mmc6.xlsx-Table_S12-Unnamed_1

Paper: PMC12629823 (part 10 of 10)
